Paper: PMC3097097
Source: Rummagene, which extracts columns of genes from supplementary tables. Genes are given as human symbols even where the study used another organism, and not in the table's order.

Column: v1.xml-Table_2-SYMBOL
Genes (48): FPR1 NAMPT PIM1 MT1X CSRNP1 HK2 PDE4B TRIB1 IL4R CXCL8 PTGS2 NOCT AQP9 PDPN S100A8 MT2A ELL2 NNMT DIO3 SLC7A5 MAFF MT1A GSTO1 LILRA5 MCEMP1 GTPBP4 SLC16A10 PFKFB3 CHSY1 MXD1 AEBP1 TRIB3 SERTAD1 B4GALT3 ITPRIP MIDN ENC1 ANGPTL4 GREM1 GADD45A DUSP5 S100A9 EXOG PTHLH DHX37 KRT17 SRPRB MTHFD2

Column: v1.xml-Table_3-SYMBOL
Genes (43): TNFRSF25 PCDH18 PTGER3 LGMN MXD4 GPR37 GPR34 ARHGEF6 RGS10 EMX2 ZNF189 NQO1 RAI2 KANK2 KLHDC9 HADH GCOM1 NDRG4 TUBG2 STRBP PLCL1 HOXA11 RNASE1 TSPAN4 SLC8A2 CYP4B1 ZFHX3 SLC66A3 TCEAL4 SELENOP TLR7 IGFBP6 FKBP5 MAMDC2 SCARA3 RERG LTC4S ANGPTL1 FAXDC2 ANGPT1 MMP28 KCNH2 MITF

Column: v1.xml-Table_5-Symbol
Genes (14): ESR1 HSP90B1 CCL2 PTGS2 IL6 IL1B GJA1 S100A8 THBS1 SOD2 CXCL8 NAMPT PTGES OXTR

Column: v1.xml-Table_6-Genesymbol
Genes (20): GJA1 IER3 S100A8 IL24 ALDH1A3 PROK2 MMP10 HIF1A SOD2 PTGES THBS1 ESR1 EXOG PSAT1 IL1B NAMPT OXTR HOXA11 ALDH7A1 HSP90B1
